Paper: PMC11886811
Gene lists read by software from the paper's tables and supplementary files (Rummagene). Names were converted to human gene symbols, whatever the organism studied; row order is not kept.

Column: vbaf030.nxml-Table_2-TF
Genes (10): BACH1 EED EZH2 JARID2 KLF1 MTF2 PHC1 RNF2 SUZ12 TP53
